Source: Rummagene, which extracts columns of genes from supplementary tables. Genes are given as human symbols even where the study used another organism, and not in the table's order.

Genes (14): DTYMK, RAD51, RFC3, LGALS3, RPL36A, ASF1B, LIG1, CENPU, RPL23A, RPL37, MIS18A, CDCA8, SQSTM1, SMC4
Column: 12672_2025_3556_MOESM1_ESM.docx-0-Gene

Genes (15): RAD51, CENPU, ASF1B, RPL37, CDCA8, LGALS3, RPL36A, RFC3, RPL23A, DTYMK, SQSTM1, NOP56, LIG1, MIS18A, SMC4
Column: 12672_2025_3556_MOESM1_ESM.docx-1-GENE

Genes (9): LIG1, MIS18A, ASF1B, LGALS3, NOP56, SMC4, CDCA8, RAD51, DTYMK
Column: 12672_2025_3556_MOESM1_ESM.docx-2-Gene

Paper: PMC12463779
